Paper: PMC11885701
Gene lists read by software from the paper's tables and supplementary files (Rummagene). Names were converted to human gene symbols, whatever the organism studied; row order is not kept.

Column: 18_2025_Article_5609.nxml-Table_1-Gene
Genes (13): AR ASMT BMAL1 FSHR MFN1 PRKN PINK1 OPA1 MT1A FIS1 BRD2 CLOCK MT1B
